Gene lists read by software from the paper's tables and supplementary files (Rummagene). Names were converted to human gene symbols, whatever the organism studied; row order is not kept.

Genes (8): ARID1A, HRAS, CDKN2A, TP53, PTEN, ERBB2, NRAS, MTOR
Column: 12885_2024_11852_MOESM1_ESM.docx-0-Co-occurring_mutations

Paper: PMC10845679
